Paper: PMC11335850
Source: Rummagene, which extracts columns of genes from supplementary tables. Genes are given as human symbols even where the study used another organism, and not in the table's order.

Column: 10120_2024_Article_1523.nxml-Table_2-Molecules
Genes (45): JAK1, FGFR1, CCNE1, JAK2, MSH6, SMARCA4, ATM, FGFR2, BAX, ERBB3, IGF2R, MED1, VEGFA, ERBB2, SMAD4, KRAS, CDH1, TSC2, ARID1A, MDM2, RNF43, PRDM2, PTEN, ACVR2A, BRCA2, E2F4, KMT2C, PRKDC, APC, PIK3R1, KMT2D, CCND1, ATR, TGFBR2, ALK, MYC, PIK3CA, BRAF, CTNNB1, MSH3, TP53, MET, CDKN2A, EGFR, B2M
